Paper: PMC13276978
Source: Rummagene, which extracts columns of genes from supplementary tables. Genes are given as human symbols even where the study used another organism, and not in the table's order.

Column: NIHMS2170772-supplement-1.pdf-2-Unnamed_0
Genes (75): ABHD6, ACE, ADAMTS5, AGTR1, AGTR2, AKR1B1, ALOX5, ALOX5AP, CCKAR, CYP26A1, CYP26B1, DAGLA, EDNRA, EDNRB, ENPP2, EPHX2, FABP2, FABP3, FABP4, FDFT1, FFAR1, FFAR2, GCG, GLRA1, GRM2, GYS1, HMGCR, ITGAL, KCNH2, KEAP1, LDHA, LDHB, MDM2, MMP1, MMP12, MMP13, MMP2, MMP3, MMP8, MMP9, NR1H2, NR1H4, OXER1, OXTR, PDE4A, PDE4B, PDE4D, PGR, PLA2G10, PLA2G2A, POLB, PPARA, PPARD, PPARG, PSEN1, PTGDR, PTGDR2, PTGER3, PTGES2, RARA, RARB, RARG, RBP4, RXRA, RXRB, RXRG, S1PR1, SLC16A1, SRD5A1, SRD5A2, TBXA2R, TBXAS1, TRPM8, TSPO, VCP

Column: NIHMS2170772-supplement-1.pdf-3-Unnamed_0
Genes (75): ACE, ADRA2B, AGTR1, AKR1B1, AKR1C1, ALOX12, ALOX15, ALOX5, CCKAR, CCKBR, CCR9, CDC25A, CES2, CMA1, CNR1, CTSG, CYP26A1, CYP26B1, DAGLA, DAGLB, DHODH, EDNRA, ENPP2, ESR2, FAAH, FABP1, FABP2, FABP3, FABP4, FABP5, FFAR1, GLRA1, GRM2, HNF4A, HSD11B1, HTR2B, KDM2A, KDM5C, MAPK1, MAPK14, MDM2, NR0B2, NR1H3, OXER1, PLA2G4A, POLB, PPARA, PPARD, PPARG, PTGDR2, PTGER1, PTGER2, PTGER4, PTGES, PTGES2, PTGS1, PTPN1, PTPN11, PTPN2, RARA, RARB, RARG, RBP4, RORB, RXRA, RXRB, RXRG, SCD, SLC16A1, SLC22A12, TBXAS1, TERT, TOP1, TRPA1, TRPM8
